Paper: PMC4726092 (part 10 of 13)
Gene lists read by software from the paper's tables and supplementary files (Rummagene). Names were converted to human gene symbols, whatever the organism studied; row order is not kept.

Column: srep19429-s4.xls-ldl-kegg-Unnamed_31
Caption: Supplementary dataset 3
Genes (18): PDGFC, CACNA1S, DNM2, ABCD3, COL4A2, PLCB2, MYH11, STATH, SDC2, GUCY1A1, ITGB7, CANT1, CACNG3, SGCA, NFATC2, ITGA4, GRM5, PAK2

Column: srep19429-s4.xls-ldl-kegg-Unnamed_32
Caption: Supplementary dataset 3
Genes (19): HLA-DRA, CACNA1S, ITGA1, ITGAL, GUK1, ITGA4, CCKBR, COL2A1, ADCY2, ITPR1, ARPC1A, ITGAV, STAT5B, ATP2B2, ACTN2, ABCA5, PLCB4, HRAS, PPP3CA

Column: srep19429-s4.xls-ldl-kegg-Unnamed_33
Caption: Supplementary dataset 3
Genes (19): LAMA5, GUCY1A1, NT5C3A, HRH2, GNAQ, PPP1CA, COL5A1, ARHGEF26, ABCA13, MUC7, ITGB7, CACNG3, PLCB4, SGCG, ROCK1, ITGB2, MAPK1, ABL1, MAP2K6

Column: srep19429-s4.xls-ldl-kegg-Unnamed_34
Caption: Supplementary dataset 3
Genes (20): ABCA9, MYLK, PRKG1, SOS2, GNAQ, ROCK1, CACNG2, XDH, FGF2, CBLC, SV2C, CCND1, ITGA8, PLCB3, ACTB, TNF, PLCB4, PLA2G1B, EPHA7, CACNA1E

Column: srep19429-s4.xls-ldl-kegg-Unnamed_35
Caption: Supplementary dataset 3
Genes (19): IGF1, ADORA2B, RYR2, RDX, SV2A, CACNA1C, APRT, SELL, ACTB, PLCB2, HLA-DQA2, ABCC5, GNAI3, PLCB1, BAD, SHC4, SHC3, ITGB7, HTR2A

Column: srep19429-s4.xls-ldl-kegg-Unnamed_36
Caption: Supplementary dataset 3
Genes (19): PFAS, ABCB11, EGFR, SLC8A1, MTOR, NLGN1, ITPR3, ADCY8, HLA-DRB3, GNAQ, MAPK14, CACNG2, COL1A1, COL1A2, CFTR, SOS2, ABLIM1, ACTG1, KCNU1

Column: srep19429-s4.xls-ldl-kegg-Unnamed_37
Caption: Supplementary dataset 3
Genes (20): ABCD4, TCF7L1, ADCY8, ADCY9, MPZ, SEMA5A, KCNJ16, CHRM5, RYR2, NCK2, LYN, TUBA8, ITGA5, NRAS, ARHGAP10, MYH9, ITPR3, ACTG2, PLCB3, EGFR

Column: srep19429-s4.xls-ldl-kegg-Unnamed_38
Caption: Supplementary dataset 3
Genes (18): ACTB, SRC, CHRM5, SLC8A1, ATP1A3, ITGA11, SGCG, BRAF, PRKG1, MAP2K1, PDE6C, PLCD3, ADCY8, PLCB3, CNTNAP2, PIK3R1, NTN4, ABCA10

Column: srep19429-s4.xls-ldl-kegg-Unnamed_39
Caption: Supplementary dataset 3
Genes (19): SGCG, ACTG1, ITPR3, NRG2, ITGAV, ITGA5, ELMO1, ABCC10, MYH11, SLIT3, ATP1A3, PPP3CA, ITGA9, PLCB1, PLCB2, PPP2R1B, CLDN16, RAPGEF3, ADCY2

Column: srep19429-s4.xls-ldl-kegg-Unnamed_40
Caption: Supplementary dataset 3
Genes (18): CD36, KCNK2, ABCB10, MAP2K4, PRB2, PPP3CC, PDGFRA, EGF, EPHB1, HLA-DOA, EIF4G1, PPP2R1A, SHC1, KCNMB2, CACNG5, PRKCA, ITGA5, NUDT9

Column: srep19429-s4.xls-ldl-kegg-Unnamed_41
Caption: Supplementary dataset 3
Genes (19): CD80, VCL, CACNG5, ITGB3, HRAS, CD34, PLCB3, EGF, ABCG4, RAP1A, MAP2K1, LAMA1, LEF1, NT5C1B, RAF1, PRB1, ITPR1, ITPR3, NFAT5

Column: srep19429-s4.xls-ldl-kegg-Unnamed_42
Caption: Supplementary dataset 3
Genes (18): NTN1, JUN, RAF1, AMY1A, PLA2G2D, PLCB2, ITGB3, ARPC5L, WASF1, CAMK2D, MAP2K1, RAC2, ACTB, ABCA8, SLC9A4, PKM, PVR, HSPG2

Column: srep19429-s4.xls-ldl-kegg-Unnamed_43
Caption: Supplementary dataset 3
Genes (17): MYH15, DNM3, ABCB6, PLCB2, PDE7A, AVPR1A, ITGB2, CACNA1S, LAMA3, SELPLG, SHC3, ITGA11, GRIA1, ATP1B2, GNAQ, MAPK1, PAK2

Column: srep19429-s4.xls-ldl-kegg-Unnamed_44
Caption: Supplementary dataset 3
Genes (17): PDGFRB, ACTG1, CLDN14, ABL1, NTSR1, ARPC1B, EP300, MAPK1, EZR, GUCY1A1, HLA-DMA, SDC3, PRKCQ, ABCC9, CAV3, PPP2CB, MAPK10

Column: srep19429-s4.xls-ldl-kegg-Unnamed_45
Caption: Supplementary dataset 3
Genes (16): HRAS, PDGFC, CHRM3, PPP1CA, ABCC2, RYR1, CACNA1C, RPS6KA1, LPO, ARPC3, RAC1, GP6, HLA-DQA1, GSK3B, PLCB4, PGM2

Column: srep19429-s4.xls-ldl-kegg-Unnamed_46
Caption: Supplementary dataset 3
Genes (19): ITGA8, ABCB8, CALD1, PTK2B, DPYSL2, DSP, PLA2G6, GNAQ, HLA-E, PPP3R1, ITPA, SIGLEC1, CDH1, PIK3R1, KCNJ2, HTR2A, COL5A3, ATP1B2, ITGA9

Column: srep19429-s4.xls-ldl-kegg-Unnamed_47
Caption: Supplementary dataset 3
Genes (18): ITGA9, NME7, GNA14, MYH3, GNAQ, DNM1, PRH2, GRB2, GSN, KCNJ10, EFNA1, GNAO1, ABCA3, COL11A1, CAMK4, RASGRF1, HLA-DRB1, ADCY8

Column: srep19429-s4.xls-ldl-kegg-Unnamed_48
Caption: Supplementary dataset 3
Genes (18): PAK6, MYLK, PLA2G3, ACTN1, TPM3, CD44, WASL, CAV1, NCK2, ITGB7, CD86, ATP1A1, CHRM3, ABCC12, PDE1C, CALML3, GRB2, SPP1

Column: srep19429-s4.xls-ldl-kegg-Unnamed_49
Caption: Supplementary dataset 3
Genes (18): CYP4A22, PRKACB, PLCB1, PRF1, ATP1A1, DIAPH3, HLA-DRA, ITGA6, GNA11, MAPK9, PDE9A, VAV2, MET, PDGFD, UNC5C, MYBPC3, ADCY3, CACNG7

Column: srep19429-s4.xls-ldl-kegg-Unnamed_50
Caption: Supplementary dataset 3
Genes (19): GAB1, ADCY3, THBS1, GUCY2D, EIF4EBP1, RAP1B, VAV2, CACNG4, IGF1, CACNA1I, KCNMB3, GNAZ, EFNB3, CLDN8, PLA2G1B, ITPR3, ARHGAP5, KCNE2, SGCD

Column: srep19429-s4.xls-ldl-kegg-Unnamed_51
Caption: Supplementary dataset 3
Genes (19): ILK, CACNA1C, CACNA2D4, ITPR3, GNAI1, ADPRM, ATP2B1, HLA-DQA2, TNR, PDGFB, RYR2, CACNG7, CAMK2A, PLXNA2, BRAF, ARHGEF7, CXADR, SSTR2, THBS2

Column: srep19429-s4.xls-ldl-kegg-Unnamed_52
Caption: Supplementary dataset 3
Genes (17): NOS1, PRH1, ENPP1, HLA-DRB3, CACNG4, ITGA1, LAMA4, HLA-C, PPP3R2, ADCY8, RAF1, EPHA3, CLTCL1, SLC4A2, ATP2B2, SHC1, CACNB1

Column: srep19429-s4.xls-ldl-kegg-Unnamed_53
Caption: Supplementary dataset 3
Genes (18): HRAS, ATP1A4, CALML5, NFASC, ERBB3, ACTN2, ITGA6, RAMP3, CAV1, COL4A1, BCAR1, MAPK8, GNAS, SLC8A1, DRD2, IMPDH1, ADRA1A, CACNA2D4

Column: srep19429-s4.xls-ldl-kegg-Unnamed_54
Caption: Supplementary dataset 3
Genes (18): PDGFRA, ATP4B, JAM3, TNC, ADK, CRH, RAF1, SOS2, PLA2G1B, SLC4A2, NRP1, MAP2K5, PLA2G2D, SGCD, MAD2L2, CACNB1, PRKCG, HLA-DRB5

Column: srep19429-s4.xls-ldl-kegg-Unnamed_55
Caption: Supplementary dataset 3
Genes (19): ICOS, PLCB3, CD38, CDC42, COL6A2, PIK3R5, PARVB, PRKCD, CALML3, PLA2G12B, SEMA6A, TUBA4A, MAPK8, MYL2, IRAG1, ATF4, POLD1, ITGA2B, HLA-DOB

Column: srep19429-s4.xls-ldl-kegg-Unnamed_56
Caption: Supplementary dataset 3
Genes (19): UNC5B, AMPD2, ITGA6, PRKACG, CD28, TNN, ITGB7, GRIN2A, TGFA, PLA2G6, ARPC5, PLA2G2A, ATP2A2, ADCY3, ATP1A4, ITPR3, PRKACB, PARVG, CLDN5

Column: srep19429-s4.xls-ldl-kegg-Unnamed_57
Caption: Supplementary dataset 3
Genes (19): PIK3R5, POLR1H, NECTIN3, PAK2, HLA-DPA1, PIK3CD, TUBA1C, ITGA2B, GNAL, GSK3B, TNNC1, ADCY3, KRAS, PRKCG, CALML3, CAMK2A, DSC2, PAK4, BRAF

Column: srep19429-s4.xls-ldl-kegg-Unnamed_58
Caption: Supplementary dataset 3
Genes (19): CDH2, PLXNC1, PPP1CB, EREG, ARHGEF11, PLCB2, COL4A4, TGFB2, MUC5B, GNAI1, FGFR2, MYH10, GJD2, ARPC2, KRAS, GNRHR, ITGA9, PDE8B, COL6A6

Column: srep19429-s4.xls-ldl-kegg-Unnamed_59
Caption: Supplementary dataset 3
Genes (19): ITGB7, GNAS, PPP1R14A, PLA2G3, ADCY3, PRKACB, PPP2CA, PDGFRB, CD2AP, PDGFRA, CD47, FYN, ADCY10, CLDN11, GNA11, EPHB6, CHP2, PLCG2, ACTN3

Column: srep19429-s4.xls-ldl-kegg-Unnamed_60
Caption: Supplementary dataset 3
Genes (19): MAPK12, PAK2, AVPR1A, SGCD, ENTPD1, CD80, ICAM1, RAF1, PPP1R1A, RAC1, TUBB, ITGB8, ADCY4, CLTC, IBSP, PLA2G2E, PAK6, ADRB2, MAP2K7

Column: srep19429-s4.xls-ldl-kegg-Unnamed_61
Caption: Supplementary dataset 3
Genes (19): PPP3CB, ITGA2B, AKT2, ADA, GNA12, CLDN18, ADCY6, PLD1, ABLIM3, VAV3, PRKACB, PDGFRA, CACNB3, CST1, LAMB1, SHC2, PLA2G2D, ITPKB, SGCB

Column: srep19429-s4.xls-ldl-kegg-Unnamed_62
Caption: Supplementary dataset 3
Genes (19): CALM1, ITGA3, WASF2, POLR3B, ITGB8, VEGFA, PRKCH, TUBB8, ADRB1, ATP2A2, HLA-DPB1, VAV1, CALML5, GNA11, TACR3, PAK5, NGEF, PLA2G12A, CD58

Column: srep19429-s4.xls-ldl-kegg-Unnamed_63
Caption: Supplementary dataset 3
Genes (19): MAP2K7, HCLS1, GUCY1B1, ACTC1, GAB1, ITGA5, PRKCD, ITGA3, ITGB4, OCLN, PPP3CC, TUBB6, HLA-A, CCKBR, RAC1, CALM3, PDE11A, CA2, NOS1

Column: srep19429-s4.xls-ldl-kegg-Unnamed_64
Caption: Supplementary dataset 3
Genes (19): GNA13, LAMC1, ITGB5, RAC2, GNAS, CALML3, MYH14, PRKCG, FGF7, GUCY2C, BAD, CAMK2A, ADRB1, GNAQ, PRKACB, PIK3CG, CD226, CREBBP, RAMP1

Column: srep19429-s4.xls-ldl-kegg-Unnamed_65
Caption: Supplementary dataset 3
Genes (19): PLCG1, ARPC1A, KCNMB4, ITGB8, SGCB, SEMA3C, HTR4, PLA2G5, PRKACG, CST4, JAM2, LAMB4, PRKACB, POLR2H, GNAI1, CRK, MYH6, GRIA2, COL2A1

Column: srep19429-s4.xls-ldl-kegg-Unnamed_66
Caption: Supplementary dataset 3
Genes (19): CACNG6, CACNB3, GNAS, MYLK, KCNJ15, HLA-F, CLTB, MAPK13, HBEGF, ITGB4, MAP2K1, PLA2G6, ADCY8, GRIN2C, PLA2G2F, EFNA3, SELP, KCNN4, LAMA5

Column: srep19429-s4.xls-ldl-kegg-Unnamed_67
Caption: Supplementary dataset 3
Genes (19): PAPSS2, CST5, CACNA1C, GNRH1, ATP1A2, SDC3, MYH7, CALCRL, GRIA2, TCF7, IQGAP2, CTNNA1, COL6A1, VAV3, EFNA4, ADCY4, PPP1CC, TTN, RPS6KB2

Column: srep19429-s4.xls-ldl-kegg-Unnamed_68
Caption: Supplementary dataset 3
Genes (19): VAV1, GNAI2, ADCY4, STAT5A, ADRB1, ADCY3, PDGFRB, SEMA4C, CD55, CALM2, SLC9A1, CD6, CTNNA1, CAMK2A, PTK2B, ENPP3, ITGB5, PIK3CB, ADCY6

Column: srep19429-s4.xls-ldl-kegg-Unnamed_69
Caption: Supplementary dataset 3
Genes (18): SLC12A2, PIK3CA, HRAS, COL6A3, ATP4A, ADRA1A, CASP9, PDE7B, PLCZ1, PLA2G2C, CAMK2G, GNAS, LIMK1, CADM1, TJP1, ACTN4, COL1A2, CDKN1B

Column: srep19429-s4.xls-ldl-kegg-Unnamed_70
Caption: Supplementary dataset 3
Genes (19): PRKCG, TUBA1A, PLA2G3, ITGA3, MAP2K2, HMMR, PLA2G12B, GJA1, ADRA1D, UNC5A, CALM1, PPP1CA, PTGER3, HLA-DMA, JMJD7-PLA2G4B, PIK3R2, ATIC, PTEN, MYH7B

Column: srep19429-s4.xls-ldl-kegg-Unnamed_71
Caption: Supplementary dataset 3
Genes (16): PTK2, SEMA3A, ADCY6, CDK1, CASP3, LAMC2, MYLK2, INS, PIK3CD, MAP3K1, ADCY4, ITGA5, CACNG8, CYP4A11, PDE1A, ADCY8

Column: srep19429-s4.xls-ldl-kegg-Unnamed_72
Caption: Supplementary dataset 3
Genes (18): CHRM2, ITGA7, CTTN, MYH9, CLDN6, NPR1, ITGB4, AK4, RAC3, CALM3, CCND3, ADCY4, PRKCG, BST1, MAP2K2, AKT3, SDC1, UNC5D

Column: srep19429-s4.xls-ldl-kegg-Unnamed_73
Caption: Supplementary dataset 3
Genes (17): CYCS, RRM2B, GNAI2, KRAS, MMP2, FGF23, ADCY6, PRKACG, CACNA2D2, CCND1, AGRN, RHOA, CALML5, PLA2G10, GNA11, SEMA3E, CACNA1H

Column: srep19429-s4.xls-ldl-kegg-Unnamed_74
Caption: Supplementary dataset 3
Genes (17): RPS6KB1, ITPR3, MAP2K1, GDA, LMNA, SCIN, MAPK11, CLTA, SST, COL5A2, HLA-E, ITGB5, DAG1, PPP1R12B, KRAS, PAK4, PRKCG

Column: srep19429-s4.xls-ldl-kegg-Unnamed_75
Caption: Supplementary dataset 3
Genes (16): F2R, CAV2, PDE5A, SHC2, PDGFRB, HBEGF, COMP, DMD, DRD1, ITGA6, CACNG1, RHOD, CALML3, FGF3, PRKACG, ATP1B3

Column: srep19429-s4.xls-ldl-kegg-Unnamed_76
Caption: Supplementary dataset 3
Genes (15): TUBB2A, PDE6H, PIP4K2B, PIK3CG, LAMC3, ADRB3, CALM2, PDE1A, F11R, CTNNB1, TPM2, ADCY6, NFATC1, PRKACB, HRAS

Column: srep19429-s4.xls-ldl-kegg-Unnamed_77
Caption: Supplementary dataset 3
Genes (15): SGCB, PPP1CA, CAMK2G, PLA2G2A, AVPR1B, GP1BA, ITGA10, FXYD2, TUBB1, ADSL, CD86, PPP3CC, SEMA3G, PIP4K2A, CDKN1A

Column: srep19429-s4.xls-ldl-kegg-Unnamed_78
Caption: Supplementary dataset 3
Genes (15): DAG1, MYL3, MYLK, LAMB2, SEMA4D, CLDN10, GNAS, ATP1A2, PDE4A, BTC, MAPK7, CALML5, MYLK3, JUN, GNA15

Column: srep19429-s4.xls-ldl-kegg-Unnamed_79
Caption: Supplementary dataset 3
Genes (14): TUBAL3, LYZ, PDE6A, CRK, DMD, ERBB3, ACTB, EPHA8, PLA2G12B, GLG1, MYH6, SDC4, KDR, CDC42

Column: srep19429-s4.xls-ldl-kegg-Unnamed_80
Caption: Supplementary dataset 3
Genes (13): CACNG6, SLC9A1, ITGA11, SEMA5B, ERBB2, MYLK, HRH1, PDE2A, MAP3K2, AGTR1, GP9, ATF4, CDH15

Column: srep19429-s4.xls-ldl-kegg-Unnamed_81
Caption: Supplementary dataset 3
Genes (13): ACTB, NECTIN1, PPP3R1, GUCY1B1, PIK3CB, ADCY4, ACTG1, CST3, PRKACG, ITGA7, BDKRB1, POLR3A, MYH7

Column: srep19429-s4.xls-ldl-kegg-Unnamed_82
Caption: Supplementary dataset 3
Genes (13): LIMK2, ITGA11, KRAS, CYFIP1, CALM1, PIK3CA, GP5, NPR2, GART, BDKRB2, CSNK1D, TGFB3, CD22

Column: srep19429-s4.xls-ldl-kegg-Unnamed_83
Caption: Supplementary dataset 3
Genes (13): TPM4, PECAM1, SHC3, NT5E, ADORA2A, GJA1, PIP5K1A, VDAC2, MMP14, AKT1, EPHA4, COL3A1, GUCY1B1

Column: srep19429-s4.xls-ldl-kegg-Unnamed_84
Caption: Supplementary dataset 3
Genes (13): PAPSS1, PLN, MAP3K3, MAPK10, CD8B, P2RX6, PLXNB2, GNAI2, THBS3, PAK1, NCKAP1L, AQP5, ADRA1D

Column: srep19429-s4.xls-ldl-kegg-Unnamed_85
Caption: Supplementary dataset 3
Genes (13): MYC, GP1BB, ADRA1B, CACNG8, MPZL1, TUBB3, EFNB2, CACNA1G, PLA2G2E, FGF20, ADCY6, ACTG1, PNPT1

Column: srep19429-s4.xls-ldl-kegg-Unnamed_86
Caption: Supplementary dataset 3
Genes (13): MAPK7, CALM3, EDNRB, PAK5, CDH1, MAP2K2, BAIAP2, PLA2G2A, VTN, AREG, ITGA7, ADCY3, GSK3B

Column: srep19429-s4.xls-ldl-kegg-Unnamed_87
Caption: Supplementary dataset 3
Genes (12): ITGA9, PLA2G12A, CHRM3, VAMP2, CALML5, HLA-C, AK7, SEMA4A, TUBA3E, PIK3R2, CHAD, CACNA2D2

Column: srep19429-s4.xls-ldl-kegg-Unnamed_88
Caption: Supplementary dataset 3
Genes (12): PRKCG, BEST2, RYR1, CALM1, CDH2, LMNA, PTK2, MET, PIK3R1, HTR2B, PDE4B, ITGA10

Column: srep19429-s4.xls-ldl-kegg-Unnamed_89
Caption: Supplementary dataset 3
Genes (13): SEMA7A, DAG1, HLA-DRB5, CAMP, NRG4, MAP3K2, GRB2, CACNG1, CHRM2, PRKACG, TUBA1B, OXTR, PNP

Column: srep19429-s4.xls-ldl-kegg-Unnamed_90
Caption: Supplementary dataset 3
Genes (12): RAPGEF1, PTAFR, ATP1B3, TUBB2B, CYFIP2, CAMK2G, NT5M, PLD2, PTGIR, NEO1, TNNI3, RND1

Column: srep19429-s4.xls-ldl-kegg-Unnamed_91
Caption: Supplementary dataset 3
Genes (10): TNNC1, CALM2, PPP1CB, CD274, CGA, NPR1, MAP2K2, ITGA10, GNAI1, PDGFD

Column: srep19429-s4.xls-ldl-kegg-Unnamed_92
Caption: Supplementary dataset 3
Genes (9): DAG1, P2RX4, ACTN1, DMBT1, ITGB8, EDNRA, CALM3, ENTPD4, CFL2

Column: srep19429-s4.xls-ldl-kegg-Unnamed_93
Caption: Supplementary dataset 3
Genes (9): DMD, PAK6, RAMP2, PPP3R2, PLA2G5, HLA-DOB, FLT1, PDE6D, NOS2

Column: srep19429-s4.xls-ldl-kegg-Unnamed_94
Caption: Supplementary dataset 3
Genes (8): ADCY3, PIKFYVE, GNRH2, SPN, RRM1, PAK6, CDK5, PLA2G2E

Column: srep19429-s4.xls-ldl-kegg-Unnamed_95
Caption: Supplementary dataset 3
Genes (8): PLA2G2F, PRIM2, ARHGEF12, LAMA1, CXCL12, CLDN1, FGF1, ATP2B1

Column: srep19429-s4.xls-ldl-kegg-Unnamed_96
Caption: Supplementary dataset 3
Genes (8): PHKG1, FGFR4, NME3, PLA2G2C, FYN, CD4, GNA12, MAPK9

Column: srep19429-s4.xls-ldl-kegg-Unnamed_97
Caption: Supplementary dataset 3
Genes (8): ADRA1A, CADM3, ALLC, FSHB, PARVA, PLA2G12A, F2R, CXCR4

Column: srep19429-s4.xls-ldl-kegg-Unnamed_98
Caption: Supplementary dataset 3
Genes (8): CD28, CDC42, ROCK2, CALM2, PPP3R1, IGF1, BRAF, POLE2

Column: srep19429-s4.xls-ldl-kegg-Unnamed_99
Caption: Supplementary dataset 3
Genes (8): CALM1, EPHB3, PLCG2, DGUOK, PFN2, VASP, HLA-DPA1, JMJD7-PLA2G4B

Column: srep19429-s4.xls-ldl-kegg-Unnamed_100
Caption: Supplementary dataset 3
Genes (7): ICAM3, KRAS, ATP2A2, RAC2, MYLK2, BRAF, POLR3G

Column: srep19429-s4.xls-ldl-kegg-Unnamed_101
Caption: Supplementary dataset 3
Genes (8): TACR2, CHP2, GUCY1B1, PDE6G, CD276, ARHGEF4, RAC2, CAMK2G

Column: srep19429-s4.xls-ldl-kegg-Unnamed_102
Caption: Supplementary dataset 3
Genes (7): SLC8A2, POLR2G, PDGFB, CD2, MAP2K2, NFATC3, GNA13

Column: srep19429-s4.xls-ldl-kegg-Unnamed_103
Caption: Supplementary dataset 3
Genes (8): SHC1, ICAM1, PLA2G10, EPHA1, CCKAR, GMPS, FGF17, ADRA1B

Column: srep19429-s4.xls-ldl-kegg-Unnamed_104
Caption: Supplementary dataset 3
Genes (8): RAF1, CAMK4, RAP1A, ADCY4, PPP3CB, LHB, PTPRC, CALM3

Column: srep19429-s4.xls-ldl-kegg-Unnamed_105
Caption: Supplementary dataset 3
Genes (7): LAMA3, PLA2G5, ARHGEF12, PDCD1LG2, CD38, LIMK1, NPR2

Column: srep19429-s4.xls-ldl-kegg-Unnamed_106
Caption: Supplementary dataset 3
Genes (7): BDKRB1, ROBO3, PRUNE1, GNA11, PLA2G2F, RAF1, CDH3

Column: srep19429-s4.xls-ldl-kegg-Unnamed_107
Caption: Supplementary dataset 3
Genes (7): COL5A3, PPP1CC, PTPRF, BDKRB2, ROCK2, POLD3, TRPC1

Column: srep19429-s4.xls-ldl-kegg-Unnamed_108
Caption: Supplementary dataset 3
Genes (7): SRGAP2, COL11A1, CALML3, ADCY6, FGF10, RHOA, HLA-DPB1

Column: srep19429-s4.xls-ldl-kegg-Unnamed_109
Caption: Supplementary dataset 3
Genes (7): PLA2G2C, HLA-A, RRM2, MAPK8, SEMA4G, P2RX3, VCL

Column: srep19429-s4.xls-ldl-kegg-Unnamed_110
Caption: Supplementary dataset 3
Genes (7): POLR3K, VCL, TIAM2, SEMA4F, PRKACB, CLDN23, CALM2

Column: srep19429-s4.xls-ldl-kegg-Unnamed_111
Caption: Supplementary dataset 3
Genes (7): JMJD7-PLA2G4B, SEMA3D, VEGFB, ADRB2, ENTPD6, VCAM1, ENAH

Column: srep19429-s4.xls-ldl-kegg-Unnamed_112
Caption: Supplementary dataset 3
Genes (6): DCK, HLA-F, PPID, CFL1, MYL2, EZR

Column: srep19429-s4.xls-ldl-kegg-Unnamed_113
Caption: Supplementary dataset 3
Genes (7): RGS3, AVPR1B, NME5, IQGAP3, MAP2K2, ITGA6, MAG

Column: srep19429-s4.xls-ldl-kegg-Unnamed_114
Caption: Supplementary dataset 3
Genes (7): CAPN2, PLA2G10, P2RX1, PAK1, POLR2A, SDC1, WASF1

Column: srep19429-s4.xls-ldl-kegg-Unnamed_115
Caption: Supplementary dataset 3
Genes (7): MYL2, MYL6B, POLR1C, THBS1, SEMA3F, NLGN2, HTR6

Column: srep19429-s4.xls-ldl-kegg-Unnamed_116
Caption: Supplementary dataset 3
Genes (7): ITGA6, CLDN19, ADRB1, PTK2, MYLK3, PRIM1, PAK4

Column: srep19429-s4.xls-ldl-kegg-Unnamed_117
Caption: Supplementary dataset 3
Genes (7): CAMK2A, ALCAM, THBS2, GNAI2, POLR3D, CHRM3, ARHGEF1

Column: srep19429-s4.xls-ldl-kegg-Unnamed_118
Caption: Supplementary dataset 3
Genes (7): MYL6, PAK4, CNTNAP1, NOS1, PDE4C, LAMA4, SEMA6C

Column: srep19429-s4.xls-ldl-kegg-Unnamed_119
Caption: Supplementary dataset 3
Genes (7): PLXNB1, MYL9, CLDN7, POLE, GNAS, ARPC1B, COL4A1

Column: srep19429-s4.xls-ldl-kegg-Unnamed_120
Caption: Supplementary dataset 3
Genes (6): TNC, POLR2D, ITGA2B, CLDN3, PPP3R2, EPHB4

Column: srep19429-s4.xls-ldl-kegg-Unnamed_121
Caption: Supplementary dataset 3
Genes (5): LIMK2, GMPR, SPHK1, ICOSLG, BCL2

Column: srep19429-s4.xls-ldl-kegg-Unnamed_122
Caption: Supplementary dataset 3
Genes (6): CTLA4, COL6A2, RHOA, PDE1B, ARPC3, AGTR1

Column: srep19429-s4.xls-ldl-kegg-Unnamed_123
Caption: Supplementary dataset 3
Genes (6): PLCG1, FGF18, SDC4, POLR2F, RAC3, TNN

Column: srep19429-s4.xls-ldl-kegg-Unnamed_124
Caption: Supplementary dataset 3
Genes (6): CLDN17, NUDT5, ITGA2B, PIP5K1C, ADCY4, PLXNA1

Column: srep19429-s4.xls-ldl-kegg-Unnamed_125
Caption: Supplementary dataset 3
Genes (6): CD8A, COL6A6, ADORA2A, GNG12, ENTPD5, NFATC4

Column: srep19429-s4.xls-ldl-kegg-Unnamed_126
Caption: Supplementary dataset 3
Genes (6): ACTN3, CLDN20, IBSP, NUDT2, PTGER1, NTN3

Column: srep19429-s4.xls-ldl-kegg-Unnamed_127
Caption: Supplementary dataset 3
Genes (5): LAMB1, ADRA1D, CLDN15, ENTPD3, SSH3

Column: srep19429-s4.xls-ldl-kegg-Unnamed_128
Caption: Supplementary dataset 3
Genes (5): PIP5K1C, POLR2I, ICAM2, NOS3, ITGB8

Column: srep19429-s4.xls-ldl-kegg-Unnamed_129
Caption: Supplementary dataset 3
Genes (5): PDCD1, FGF11, CAV1, BST1, POLR1E

Column: srep19429-s4.xls-ldl-kegg-Unnamed_130
Caption: Supplementary dataset 3
Genes (5): CALML5, GUCY1B1, ACTN3, CLDN22, PAK5

Column: srep19429-s4.xls-ldl-kegg-Unnamed_131
Caption: Supplementary dataset 3
Genes (5): PRKCG, TLN1, RRAS2, ADSS1, CLDN4

Column: srep19429-s4.xls-ldl-kegg-Unnamed_132
Caption: Supplementary dataset 3
Genes (5): PRKACG, PIP5K1B, VEGFC, POLE3, ESAM

Column: srep19429-s4.xls-tg-go-Unnamed_7
Caption: Supplementary dataset 3
Genes (22): GMIP, HAPLN4, ABCC9, SCN7A, CTNNA2, BUD13, PTPRD, SYNE1, COL23A1, APOC3, KCNK1, APOA5, PCSK7, APOA4, SERGEF, SLC1A2, TNS1, FRAS1, APOA1, FXYD2, TRPC6, CAMK2D

Column: srep19429-s4.xls-tg-go-Unnamed_8
Caption: Supplementary dataset 3
Genes (44): APOC3, ANXA3, FANCC, COL23A1, PLA2R1, OPRM1, SFRP4, EBAG9, APOA1, CDH13, SORL1, OPRD1, NCAN, ABCG8, EIF2B4, U2AF2, CD44, RYR3, APOA4, IGSF10, ANKS1B, ST8SIA5, SERPINF2, PON1, KALRN, HAPLN4, FGF7, AMPH, SNX17, ADAMTS2, KCNK1, LPAR2, BCHE, CTNNA2, LOXL2, ARID5B, KCNQ5, DST, FRAS1, SYNE1, PRDX3, SCN7A, INSIG1, GPLD1

Column: srep19429-s4.xls-tg-go-Unnamed_9
Caption: Supplementary dataset 3
Genes (60): NPC1L1, PTPRM, KCNJ4, CETP, CSNK1E, GCKR, BCHE, C1QTNF6, VEZT, ZC3H3, KCNQ5, SYT1, SYNPO, DUOX1, CNR1, ELOVL6, CLEC7A, MYLIP, ABCG8, ANO9, MT3, NCAN, ERBB4, PBX1, CDH13, SNX17, BMP4, CAMK2D, FGF7, SERGEF, CACNA2D1, ENPEP, FGF2, ST8SIA6, RFXANK, OPRD1, GSAP, SOS2, APOL6, RUNX1, ABCD2, SNCA, MAGI2, LPAR2, TGFB1, PLA2G7, ANKS1B, ABCG5, SEMA4D, SFRP4, HCAR2, GPLD1, KALRN, PEMT, KCNK1, BICD1, CHPT1, CD44, AGT, LPL

Column: srep19429-s4.xls-tg-go-Unnamed_10
Caption: Supplementary dataset 3
Genes (71): SOS2, GPR12, STK10, AGT, P2RY1, SCARB1, ITGAV, APOM, DUOX2, ABCG5, NINJ2, CTNNA2, TRPC6, SFRP4, SMOC2, DST, KCNJ4, PHACTR4, STAB2, MLXIPL, PRKCE, KCNK1, KCNQ5, BRCA1, AGGF1, SOD3, SHH, ADRA2A, U2AF1, PEMT, POR, TXNDC5, UNC13C, EIF4A1, LPAR2, NTRK1, LANCL1, SCAI, AMPH, ABCG4, ADORA2B, CD44, KCNN3, ABCD2, ADAMTS14, TPH1, TIAM2, FKBP1A, MAGI2, SNCB, ANGPT4, ITM2C, ABCA1, GPLD1, DKK3, LPL, CX3CL1, KCNK3, PTPRM, VEGFA, ABCG8, GPIHBP1, ANXA3, PNPLA3, GABBR2, SNX17, FER, LIPC, HIP1, CHAT, ST6GALNAC3

Column: srep19429-s4.xls-tg-go-Unnamed_11
Caption: Supplementary dataset 3
Genes (84): SORL1, FKBP1A, APOL5, MUSTN1, APOB, CACNA1A, BDKRB2, ANGPTL4, HNF4A, CD48, COL25A1, MMP7, PPARA, GCKR, HIP1, PTPRT, OBSCN, VEGFA, TRPC4, SYT1, CNR1, CTDNEP1, LPL, SLC27A1, ABCG4, EZR, ADORA2B, INSIG1, SMG6, TNFAIP6, TXNRD2, CACNA2D1, PCSK9, CDH13, ANKS1B, KCNQ5, PNPLA3, CCS, YWHAZ, GALNT2, CETP, APOM, RUNX1, APOL6, LIPC, PXDNL, KCNJ4, DRD4, ANXA5, ABCA1, GPLD1, THRSP, EGF, ABCD3, SRGAP1, TNXB, FER, HGF, PRKACB, KCNJ15, PLA2G4C, NR3C1, AMPH, PNLIPRP2, AGTR1, DLC1, SMOC2, COL23A1, STMN3, TGFB1, SLC1A3, SYNPO, SERPINA5, INS, SCARB1, KCNN3, COL4A1, AGT, TIAM2, ABCD2, KCNK3, ABCG8, MAGI2, ATP10A

Column: srep19429-s4.xls-tg-go-Unnamed_12
Caption: Supplementary dataset 3
Genes (88): RELN, CREB1, NTRK1, MSR1, MAN1C1, RHBDF2, KCNJ15, SLC27A2, CRP, PARVB, CAD, ICAM1, CACNA2D1, SGSM3, IGF2, LIPG, UCP2, TRIB3, VEGFA, FZD7, PLA2G1B, APOC1, KCNJ4, ABCA1, SRRM1, ACVRL1, FKBP1A, CDH13, HCAR2, IL1B, PPARGC1A, HSD17B12, APOL6, ANXA4, CACNA1A, ABCG5, CRACR2A, NR5A1, GPIHBP1, PNPLA3, GPLD1, NCOR1, LPL, GPAT4, CCS, TGFB1, ANGPTL3, RTKN, PRKACB, KCNK3, MMP7, HSP90B1, SLC1A3, PDGFB, LIPC, OBSCN, SOS2, TNF, HYAL2, FGF7, INSIG1, P2RY1, DOCK2, ATP8B1, GABBR2, SESTD1, SCYL2, PCYOX1, EGR3, PRKCE, SREBF1, MMP27, ABCG1, TM2D1, TRIB1, PON1, PRKAG2, SCARB1, KCNJ16, DLC1, PTPRT, TRPC4, TPO, AVPR1A, HIP1, CACNG4, SREBF2, ADORA2B

Column: srep19429-s4.xls-tg-go-Unnamed_13
Caption: Supplementary dataset 3
Genes (96): PLCB1, APOL1, MGLL, ANXA2, LDLR, ABCA1, GPLD1, VCAN, GPIHBP1, CACNG4, MLXIPL, PROM1, ADH7, INS, MYOD1, COL5A3, GPX3, BMP6, SCYL2, ITPR1, ACSL5, OLR1, SYNPO, GREM1, GIP, INSIG2, LARGE1, HSD17B12, BRCA1, TGFB2, APOC1, LIPC, FKBP1A, NTRK1, SYNJ1, COL1A1, CTDNEP1, TRIB1, ADRA2A, GCHFR, ARHGEF38, SNCA, TGFB1, PLA2G4A, SORL1, PLSCR4, ATP8A1, LOXL2, CLEC7A, ABCG8, SMOC2, DRD2, DRD4, BMPER, CHPT1, PTPRM, STX12, DPM2, ATP1B1, ABCG1, PEPD, TRPC4, ACADM, KCNJ16, GABRG3, GPR12, PRKCE, RASGRP3, SNAP25, DTNBP1, UCP2, ABCA5, APOB, SCARB1, LANCL1, CPT1A, ITGB3, DOCK2, PNLIP, LPL, NCBP1, ANXA5, PDGFRA, AGTR1, MYLIP, SOD1, CACNA1A, SOCS1, LRPAP1, RHOB, DLC1, PCYOX1, NCKAP1L, CACNA2D1, CUBN, INSIG1

Column: srep19429-s4.xls-tg-go-Unnamed_14
Caption: Supplementary dataset 3
Genes (100): PRKCD, TNFRSF4, DTNBP1, LMF1, CETP, GPD1L, SNAP25, ANGPTL3, SREBF1, TRPC4, MESD, HHATL, RASGRP3, LAMA3, NAPEPLD, ITPR1, PRKCQ, COLEC12, LPP, TGFBR3, P2RY1, HBEGF, LIPC, SOD1, MGLL, CTDNEP1, CHODL, ABCD2, HNF4A, SLC8A1, ST6GAL1, CUBN, DRD4, THRSP, ITGA4, ROBO1, APOC1, ARHGEF38, PHACTR4, FKBP1A, VCP, CHRNA1, PXDN, ACE, MLXIPL, AGTR1, CPS1, ABCA1, IL1B, AKT1, LDLR, UPF2, CHKA, CTNNA3, KCNE1, TIAM2, HNF1A, KCNJ15, MMP14, CACNA1A, RALA, PLA2G1B, ABCG1, PTGS2, APOM, KCNJ16, NCOR1, SELL, SNAP91, SOD2, APOL1, VEGFA, CNEP1R1, DRD2, ATP8B1, COL4A1, GABRG3, CAB39L, MMP27, SYT1, TGFB1, CYP19A1, APBB1, PCSK9, COL25A1, SCARB1, RAC1, GPIHBP1, PACSIN2, APOE, NPC1L1, ADRA2A, ABCG8, PRKCE, ARHGDIA, HSD17B12, APOA2, STARD3, SERPINA5, SMOC2

Column: srep19429-s4.xls-tg-go-Unnamed_15
Caption: Supplementary dataset 3
Genes (103): CHKB, COL5A1, LEP, SLC27A4, ABCG5, SELL, FARP1, APOH, GPD1L, UTRN, LUC7L3, LSR, TWIST1, PAX7, APOC1, SYNJ1, LDLRAP1, HSP90B1, SRGAP1, P4HB, TXNRD1, LMF1, GNAI2, ST6GALNAC4, STAB1, HDLBP, SYT1, ASCL1, SCN9A, CACNA2D4, SLC8A1, TAP2, CRACR2A, ERCC6, SIRT1, RASGRP3, PRKAG2, KCNE1, OBSCN, ABCA1, ABCA5, MLXIPL, HNRNPK, APBA2, NDRG1, SORBS1, THBS1, CLPS, PLA2G1B, NECTIN2, APOM, SNAP91, SCARB1, CREB1, AVPR1A, NFKB1, KCNJ16, PEMT, LIFR, LIPC, AKT1, ITPR1, CACNA1A, ITGB2, CETP, DDAH2, SGIP1, HABP2, CD34, ANXA1, PRKAB2, APOB, SLBP, IL1A, RACK1, EPHB4, ERBB4, FGF2, SOD2, CDH13, CLEC7A, RGS2, LDLR, ABCD2, PLA2G4B, KCNJ15, TEK, LAMB3, AKAP6, SLC24A3, PON1, SCYL2, KCNQ3, MYLIP, ALDOB, ADRA2A, SLC27A2, GPIHBP1, CACNG4, SESTD1, ELOVL7, CNR1, ATP10A

Column: srep19429-s4.xls-tg-go-Unnamed_16
Caption: Supplementary dataset 3
Genes (102): SYNJ1, ATP5F1A, AGPAT3, RTKN, KCNQ3, CYP7A1, CHKA, CLCA2, AGTR1, ADRA2A, EMID1, FN1, HNF4A, ACSL5, NUMB, PEX3, SRF, SLC27A2, TRIB3, APOBR, CACNG4, APOB, NCOA2, CAT, ACADVL, PEPD, LRPAP1, PARD3, KCNH3, ABCG4, CD34, SCARB1, CNR1, KCNJ16, ITPR1, SLC27A1, HMBS, GPAM, LAMA1, GABRG3, PCTP, MAGI2, PRDX2, GPR55, SELE, ERCC6, FABP5, FARP1, DRD4, LRP1, CPS1, IGF2, TRPC4, NPC1L1, LYVE1, LSR, ATP11A, HHAT, ARHGEF38, FGD6, TNF, SRSF6, SNAP25, CETP, ANGPTL3, ABCG1, HABP2, MMP16, C1QTNF2, SFRP4, GRIK4, AKR1C1, CACNA1A, CSGALNACT1, APOC2, VLDLR, PRKCE, ARHGEF10, MLYCD, PPP1CB, ELOVL7, PRKAG2, APBA1, SREBF1, CACNA1B, APOD, LIPG, DRD2, LY6E, HCAR2, P4HB, CPQ, HLA-B, GPIHBP1, SORT1, STAB1, EZR, GIMAP5, ACOXL, HSD17B12, CHAT, MASTL

Column: srep19429-s4.xls-tg-go-Unnamed_17
Caption: Supplementary dataset 3
Genes (99): MAPK8IP2, APOB, MMP8, UCP3, AGPAT3, PRKAA1, ATP8A1, CACNA2D4, SLC39A1, APOL2, CPT1A, CAMK1D, DTNBP1, PRDX2, DDX39B, SLC27A4, KCNQ1, LIPC, DRD2, SNAP91, PLAUR, ATP9A, PNPLA2, FGF2, ELOVL7, YBX3, LAYN, RSU1, ATP8B1, SGIP1, ENPP2, HSD17B12, APOE, ABCA5, CALCR, COL5A3, SEMA4D, ERBB4, CACNA1B, PRKACB, APOBR, DACT1, APOL1, SCGB1A1, APOA2, SCN9A, BMP6, COL28A1, FGD6, GPX1, ACADL, APOC1, IRS2, MBL2, PLA2G10, APOC2, ABCG1, FGFR4, TNIP1, SCARB1, CTNNAL1, RCC1, PPP1CA, PLA2G7, ACE, APOM, HMOX1, CEL, CACNA2D3, JPH1, KCNE1, PRKCE, ABCA1, PROM1, KCNJ16, RAB11FIP4, TIPRL, MAGI2, ADRA2A, TMEM38B, TNF, B4GALNT2, WNT11, LOXL2, SLIT2, VTN, INS, CLEC7A, GAPDHS, IRF2, ACSM2A, PLA2G15, MLYCD, AVP, ATG10, CNEP1R1, GPIHBP1, HNF4A, GRIK4

Column: srep19429-s4.xls-tg-go-Unnamed_18
Caption: Supplementary dataset 3
Genes (95): ITPR3, DOCK4, SAA2, MMP13, ABCA5, COL5A3, CTNNA3, SNAP25, APOA2, ST6GAL2, DRD4, VRK3, NR1H2, AGTR1, PCYT1A, LIPG, SELE, ADIPOQ, SNCA, RHOB, NCS1, FABP4, RNF180, PACSIN2, NLRP12, DRD2, APOB, C6orf15, SOAT2, ATP10D, APOF, POR, EFNA5, SCARB1, SCN9A, SIK1, NOTCH1, VAV3, THBS1, PRKACB, EPX, APOL1, KCNJ16, UGT1A8, NPC1, UCP3, CACNA2D4, LAMA3, KCNQ3, P2RX4, PRKAA2, LMF1, ARHGAP24, GHR, VCP, DLG1, PODXL2, NPC1L1, SHC4, CACNA1B, FBLN1, CDKN1A, BCL6, IRS1, CREBL2, CYP7A1, STRA6, SPHK1, APOC2, PRKCE, MESD, TNXB, UTRN, EIF2AK3, FGF2, SLC1A1, HIP1, UPF1, GOT1, KCNH3, CIDEA, PPARA, COL25A1, AGPAT3, KCNJ1, CETP, MMP9, MYH9, APBB3, ABCA1, CBL, NKX2-3, MAGI2, CAV1, PLA2G7

Column: srep19429-s4.xls-tg-go-Unnamed_19
Caption: Supplementary dataset 3
Genes (95): RALA, MMP3, SLC30A3, ABCA5, CTNND1, CETP, GRM7, APOM, NR1H3, IDE, INSIG1, HDLBP, DOCK9, NR1H2, SLC27A4, THRA, ATP5F1B, ARHGEF3, FABP1, SIRT1, KMT2A, KCNAB1, PNPLA2, PDLIM5, CACNG2, ANXA1, SLC24A3, BMP7, FGF1, ABCG5, SMG5, CRP, WT1, COL15A1, PRKACB, SNAP25, PLA2G4A, NOX5, APOL5, COL25A1, ANGPTL4, FARP1, APOA2, HBB, PNPT1, GRM5, HSD17B4, ATP8A2, CREB1, VTN, KCNE1, BICD1, FABP3, APOE, BMP4, QSOX1, NECTIN1, APOC1, LDLR, LPIN1, ALDOB, ACACA, SNCA, ITPR1, LIMS1, PLA2G7, KCNMB2, RACK1, THSD4, SELL, SCARB1, NKX2-3, IMPG2, GRIK4, GATA2, PPP1CB, IGFBP1, SNAP91, INSIG2, LDLRAP1, ABCG1, ARHGEF12, DNAJA1, DRD3, CYP7A1, MOGAT1, TRPM6, BRCA1, TH, CACNA2D3, GPAT4, PLCG2, FGF2, KDR, STAR

Column: srep19429-s4.xls-tg-go-Unnamed_20
Caption: Supplementary dataset 3
Genes (98): APOC1, PPP1CA, ABCC8, JAK2, ZP3, SUSD5, SNCA, SCNN1D, NR4A1, HMOX1, MSR1, UGT1A9, GPAM, STAR, PLA2G2A, FREM1, DKK3, ABCA1, PLOD2, LONP2, PLA2G1B, DKK1, SRSF11, SIRT1, NPC1L1, NKX2-3, LRPAP1, MTSS1, GPM6A, VCL, FFAR4, SFRP4, AADAC, THAP1, ADAMTS3, KCNQ3, PNPLA2, VAV2, ST6GALNAC6, MTTP, PITPNM3, GPR55, ARHGEF10, CD1D, ITM2B, SGIP1, GREM1, CETP, ABCA4, IL1A, LCAT, SORBS3, PDE3B, APOC2, GRID1, TWIST1, PPP1CC, KCNH8, ALDOC, PPARD, APOA2, CBL, CHST4, FGD6, KCNQ1, IGF1, PPARA, VEGFA, PCTP, JAML, APOH, CELSR1, SELL, AAK1, TMEM38B, FGF2, SCN2B, DNM3, DDAH1, RCBTB2, LIPC, HBA2, ENPP2, CACNA1B, DRD4, MTDH, MOGAT1, FN1, HDLBP, RCC1, DRD3, CREB1, PRKAA1, KCNE1, SNAP91, ANGPTL4, FSTL3, CDS1

Column: srep19429-s4.xls-tg-go-Unnamed_21
Caption: Supplementary dataset 3
Genes (92): ANGPTL3, MTTP, NR5A2, MMP16, DOCK10, MAGI2, PITPNC1, NIBAN2, GAPDHS, SELE, TGFBR3, PPARA, LPO, DOCK4, LPA, CADM1, ADRB1, CLU, PLA2G2A, CALCA, PPP1CC, TIMP3, PRKACG, KCNQ3, KCNJ6, IL33, CACNG2, KCNH3, AVPR1A, CACNA1B, WNT4, CALCR, ABCA5, CHRNA7, SREBF1, KCNQ1, SGMS2, SHC4, APOM, ABHD5, HMMR, VEGFA, CDC42EP4, PLA2G4C, MOGAT1, KCNJ1, FBXW7, FXYD5, TNF, PDLIM5, UGT1A7, ACACB, SGK1, ADRA2A, PTPRC, TYMS, PKD2, CACNA2D4, MMP2, PNPLA2, LAMB3, FABP4, FN1, LIPC, LSR, PDC, ATP10B, PCSK9, IRS2, TRPM6, CACNA2D3, NUP133, ARHGDIA, STX12, CD36, GRIK3, FGA, LPAR1, APOE, APOA2, PICALM, GPX1, SCARB1, LCAT, CHAT, LAMB4, FGF2, VAV3, ALG12, CETP, BRCA1, PSAP
